Paper: PMC9697384
Gene lists read by software from the paper's tables and supplementary files (Rummagene). Names were converted to human gene symbols, whatever the organism studied; row order is not kept.

Column: life-12-01787.pdf-2-Gene
Genes (30): ABCA7, ADCY3, APOB, APOC1, APOC3, BIRC5, CCL2, CSF2RB, CTSW, DCT, FAS, FZD1, FZD10, FZD7, GPX2, ITPR2, KITLG, LIPG, LRP1, LRP2, MC1R, PCSK9, PLCB3, SOAT1, TSPO, TYR, TYRP1, WNT16, WNT4, WNT6

Column: life-12-01787.nxml--Gene_ID
Caption: From the NGS-based RNA-Seq analysis (**Table 1**)  The list of DEGs involved in the cholesterol metabolism, melanogenesis, and cell apoptosis pathwaysE41 vs. NH1102386454APOBABCA7SOAT1LRP2LRP1APOC3LIPGPCSK9APOA-1TSPO102375492HMGWNT5aFZD7FZD10ADCY3PLCB3FZD1DCTTYRMC1RTYRP1WNT4WNT16WNT6102387989Tubulin α-3CRLM2CSF2RBBIRC5GPX2APOC1CTSWTubulin α-8FASITPR2Bcl2
Genes (28): ABCA7, ADCY3, APOB, APOC1, APOC3, BIRC5, CSF2RB, CTSW, DCT, FAS, FZD1, FZD10, FZD7, GPX2, ITPR2, LIPG, LRP1, LRP2, MC1R, PCSK9, PLCB3, SOAT1, TSPO, TYR, TYRP1, WNT16, WNT4, WNT6
